Paper: PMC9635970
Gene lists read by software from the paper's tables and supplementary files (Rummagene). Names were converted to human gene symbols, whatever the organism studied; row order is not kept.

Column: BMRI2022-7034078.nxml--Target
Caption: ingredients with the highest degree values from the component-target network diagram for molecular docking (**Table 3**)  Key protein receptor and small molecule ligand information in molecular dockingIL-1βCXCL8CCL20PTGS2CXCL2
Genes (5): CCL20, CXCL2, CXCL8, IL1B, PTGS2
